Source: Rummagene, which extracts columns of genes from supplementary tables. Genes are given as human symbols even where the study used another organism, and not in the table's order.

Genes (5): YTHDC1 YTHDC2 YTHDF1 YTHDF2 YTHDF3
Column: Table_2.DOCX-7-Gene_Name; Table_2.DOCX-8-Gene_Name
Caption: respectively. More details of the genomic features considered in our analysis were presented in **Supplementary Table S1**  Click here for additional data file

Genes (6): EIF3A YTHDC1 YTHDC2 YTHDF1 YTHDF2 YTHDF3
Column: fcell-08-00741.nxml--Reader
Caption: of the target sites of m6A readers analyzed in this study was summarized in **Table 2**  Target sites of m6A readers identified by Par-CLIP or iCLIPYTHDC1YTHDC2YTHDF1YTHDF2YTHDF3EIF3A

Paper: PMC7431669
